Paper: PMC11003017
Gene lists read by software from the paper's tables and supplementary files (Rummagene). Names were converted to human gene symbols, whatever the organism studied; row order is not kept.

Column: 12864_2024_Article_10244.nxml-Table_1-Gene_name
Genes (11): AQP5, DPP4, SMAD7, NDRG1, LGMN, CYGB, KLF2, NOX4, CHAC1, IL1B, SLC7A11

Column: 12864_2024_Article_10244.nxml-Table_2-Genename
Genes (18): ALDH3A2, NT5DC2, NQO1, BEX1, SLC7A11, PARP14, LCN2, NEDD4L, PDK4, MGST1, CP, AKR1C3, KIF20A, SOX2, CAV1, AKR1C1, ETV4, GDF15

Column: 12864_2024_Article_10244.nxml-Table_4-Gene_name
Genes (11): RGS4, TXNRD1, TXNIP, SLC2A12, HIC1, SLC7A11, MAP3K5, DRD4, VEGFA, GDF15, CXCL2

Column: 12864_2024_Article_10244.nxml-Table_6-Gene_name
Genes (10): LCN2, NOX4, NQO1, TXNRD1, CAV1, MAP3K5, TXNIP, IL1B, PTGS2, AKR1C3
